Paper: PMC11218965
Source: Rummagene, which extracts columns of genes from supplementary tables. Genes are given as human symbols even where the study used another organism, and not in the table's order.

Column: pone.0305008.s003.pdf-2-S36
Genes (16): RPS24, RPS28, RPS27, RPS25, FAU, RPS21, RPS29, RPS16, RPS26, RPS18, RPS19, RPS17, RPS15, RPS23, HTR1E, RPS20
